Paper: PMC9015089
Gene lists read by software from the paper's tables and supplementary files (Rummagene). Names were converted to human gene symbols, whatever the organism studied; row order is not kept.

Column: IJY-15-25.nxml--Gene
Caption: level of each group and was compared with a whole-body gene expression heat map [**Table 1**]  Classification of four different types of differential gene expressions in yoga and exerciseABCC2AGTPBP1ATP4BBHLHE40CEACAM1CLDN18DAAM2DBTIGF2RJAKMIP2LBPPGPEP1SLC35A2SLC5A4TAF5LTBX21
Genes (37): BCL2 CA12 CACNA1I CAPN5 CD160 CD69 COL5A2 CPLANE2 DBP DDIT4 DRD2 ESR1 FARSA FEZ1 FKBP5 GADD45GIP1 GPM6B GRIP2 HOPX HSD17B8 ICA1 IDH2 IQCK KLHL3 KLK12 LDLR MCF2 NOVA2 NUP107 PRDM1 RAB17 SIRT3 SLC1A4 SLC25A15 SOCS1 TSEN2 TXK

Column: IJY-15-25.nxml--Gene_1
Genes (32): ABHD5 AQP9 BASP1 BTC CASP9 CRISPLD2 DNAJB6 ECT2 EYA3 IL1R1 KIAA0513 KYNU LILRB3 MLF2 NCF4 NFE2 PADI4 PAPSS2 PDE4DIP PLOD1 RNF24 S100A11 SLC11A1 SNX27 SPAG11A TEAD4 TMEM70 TREM1 TREML2 TRIB1 VDR VNN2

Column: IJY-15-25.nxml--Gene_2
Genes (11): BAG3 CBR3 EPHA1 GABRB3 GAMT GRM5 MBNL2 PRKCA SCNN1G SLC17A7 ZBED2

Column: IJY-15-25.nxml--Gene_3
Genes (16): ABCC2 AGTPBP1 ATP4B BHLHE40 CEACAM1 CLDN18 DAAM2 DBT IGF2R JAKMIP2 LBP PGPEP1 SLC35A2 SLC5A4 TAF5L TBX21
